Paper: PMC10106839
Source: Rummagene, which extracts columns of genes from supplementary tables. Genes are given as human symbols even where the study used another organism, and not in the table's order.

Column: supplementary_tables_s1-s10_ioad016.xlsx-Table_S3-Unnamed_2; supplementary_tables_s1-s10_ioad016.xlsx-Table_S3-Unnamed_3; supplementary_tables_s1-s10_ioad016.xlsx-Table_S3-Unnamed_4
Caption: and the NHGRI-EBI GWAS Catalogue (https://www.ebi.ac.uk/gwas/; downloaded March 2021; specific SNP sources found in **Supplementary Table S1**)  Click here for additional data file
Genes (11): FGF5, GDNF, GSK3B, OBSCN, ALDH2, IBA57, LPP, SLC2A3, ITPR2, INTS9, FTO

Column: supplementary_tables_s1-s10_ioad016.xlsx-Table_S5-Unnamed_2; supplementary_tables_s1-s10_ioad016.xlsx-Table_S5-Unnamed_3
Caption: and the NHGRI-EBI GWAS Catalogue (https://www.ebi.ac.uk/gwas/; downloaded March 2021; specific SNP sources found in **Supplementary Table S1**)  Click here for additional data file
Genes (257): PSMD3, ZBTB12, ZBTB46, HSPA4, PLA2G4B, AK5, NDUFAF1, NR4A2, SUPT3H, IZUMO1, NBEAL1, PPP2R5C, OAF, HLA-DQA2, SLC7A6, ADCYAP1R1, FAM171B, KIF3C, CFAP54, PARD3B, LTK, AEBP1, GGCX, FANCA, CCHCR1, RNF181, RANGRF, FAM117B, TLCD2, ARL15, CAST, LYZ, SCAMP2, DBNDD1, KRTCAP3, CMPK1, FUT2, EPHB2, MICB, NLRP11, GALK2, EPHA6, TCF19, IQCJ-SCHIP1, ASXL1, HLA-DQB2, SEC14L3, TGFB1, IKBIP, HS6ST1, DIAPH3, GOLM2, PRPF8, SPATA2L, WHAMM, CDK10, GNPDA2, PSORS1C1, PLPP6, MPI, PEAK1, MTFP1, CPQ, ITIH4, SLC22A4, SLC28A2, SNTG1, FBXL20, NUMA1, PHC2, THOC5, DGKG, CELF2, A3GALT2, MTMR4, ULK3, SLIT1, BCL2, FAM227B, SFTA2, CFTR, STIMATE, C4A, SKIC2, PLEKHG5, WIPF3, NOL4L, TBX10, CASTOR1, GBA1, HTT, BAHCC1, SNUPN, RAD50, MAT2A, JMJD7, AMPH, AGBL5, KCNJ6, EPN2, MTSS1, SLC30A4, MC1R, RAP1A, GATM, PGAP3, CCDC157, PARD3, SOX6, MUSTN1, ATRAID, AFG2B, TM9SF4, RGS20, NUP54, GLYCTK, SRD5A3, NETO1, CLOCK, TCF25, SF3A1, RBM6, CCDC158, CAMKMT, MUC1, HLA-DOB, SYT1, SLC9C2, MAMSTR, ITIH1, RASIP1, MYO1B, SLC22A5, ICA1L, HLA-B, SEC14L2, SDR42E2, PTPN9, STRIP2, ADO, LAMC2, GALNT1, SNX17, ARL16, POR, HCN3, RPP25, SCAMP5, COXFA4L3, ZFP36L1, ADAM15, PSME4, FOXP1, MATK, PPM1M, VAMP8, PRRC2C, PWWP2B, WDR81, ST3GAL3, EMCN, CWC27, STBD1, HLA-DQB1, LIN7C, APBB1IP, NEK4, FBXO39, NT5DC2, ATP13A3, SPATA33, GPN1, WHR1, SQOR, PDLIM4, TRRAP, SPIRE2, VAMP5, ATXN3, SERPINF2, CDSN, COG2, CCT2, MET, COMMD4, GOLGA6C, SLC50A1, INAVA, MAN1A1, AKT2, KIF6, SACK1E, TP53I11, DNAJC15, DRC4, RUNX1, GNL3, PBRM1, CHMP1A, ZDHHC13, DUOX1, MDH2, SPACA4, ACP2, HLA-DRB5, POU5F1, ADARB2, IRF1, SPHK2, FRS2, TANK, RBFOX1, TMEM165, FAT1, BACH1, SNX29, KIAA1217, VPS9D1, SLC39A11, CYP26C1, HNRNPUL1, THBS3, MAN2C1, DUOX2, FUT1, CHD7, TMEM120A, FAM47E, CARF, P4HA2, RIT1, TMEM150A, SAYSD1, TMEM9, HLA-DRB1, SHROOM3, NTN5, RNF215, NFKB1, LSAMP, PPM1G, C11orf58, FDPS, GRM7, DDAH2, KCNK5, CCDC97, PSORS1C2, TBC1D10A, UFD1, MAPKAP1, FNDC4, THSD7A, EFNA1, NRBP1, TSPAN9, GCKR

Column: supplementary_tables_s1-s10_ioad016.xlsx-Table_S5-Unnamed_4
Caption: and the NHGRI-EBI GWAS Catalogue (https://www.ebi.ac.uk/gwas/; downloaded March 2021; specific SNP sources found in **Supplementary Table S1**)  Click here for additional data file
Genes (258): NFKB1, NUP54, CMPK1, SEC14L3, VPS9D1, PSORS1C2, FAM117B, MAN2C1, MAN1A1, HLA-DRB1, SFTA2, LSAMP, SCAMP2, PWWP2B, PPM1G, FAM171B, STIMATE, DRC4, GOLM2, EMCN, MPI, ZBTB46, CLOCK, RPP25, NDUFAF1, VAMP8, NR4A2, SLIT1, SLC28A2, PGAP3, BCL2, BACH1, FAT1, AKT2, SCAMP5, RAP1A, LAMC2, SNTG1, MUC1, HLA-DQB2, ITIH1, SERPINF2, EPN2, PARD3B, RNF215, CASTOR1, GCKR, MUSTN1, SAYSD1, MTMR4, IQCJ-SCHIP1, CCDC97, KCNJ6, SLC30A4, LYZ, RBM6, DIAPH3, MC1R, TCF19, CHD7, GOLGA6C, NETO1, FAM47E, AMPH, SLC39A11, MYO1B, PRRC2C, GALK2, COG2, NRBP1, WHAMM, ADCYAP1R1, SKIC2, TMEM150A, SOX6, HCN3, ITIH4, STBD1, SHROOM3, FBXL20, SPACA4, FUT2, LIN7C, CCDC158, CHMP1A, CCT2, GATM, SF3A1, TMEM120A, ATRAID, AFG2B, DNAJC15, TGFB1, PPM1M, GALNT1, ACP2, FDPS, ATP13A3, AEBP1, FRS2, SNX17, SDR42E2, EPHA6, FBXO39, FANCA, NOL4L, CFTR, TCF25, HLA-DOB, MET, IRF1, PSORS1C1, KIF3C, SLC22A4, MAMSTR, SNUPN, HLA-DRB5, THBS3, PHC2, NLRP11, POR, PDLIM4, AK5, PTPN9, NEK4, NBEAL1, RBFOX1, CFAP54, CAST, SEC14L2, ADAM15, RNF181, SYT1, TMEM165, ATXN3, MAT2A, TP53I11, KIF6, COMMD4, STRIP2, C11orf58, CWC27, HLA-DQB1, MATK, EFNA1, SPIRE2, DUOX1, RANGRF, FUT1, ARL16, DBNDD1, EPHB2, KIAA1217, TLCD2, HNRNPUL1, RGS20, HFE, FNDC4, ULK3, MDH2, MAPKAP1, DGKG, HLA-B, SNX29, CELF2, TBX10, UFD1, CCDC157, GBA1, JMJD7, PARD3, RUNX1, SACK1E, LTK, NUMA1, PSMD3, TM9SF4, A3GALT2, TANK, PBRM1, TRRAP, GNL3, ZBTB12, SRD5A3, RAD50, NTN5, APBB1IP, ST3GAL3, ICA1L, MICB, THOC5, OAF, ZFP36L1, SPATA2L, CCHCR1, PSME4, PLPP6, HSPA4, IZUMO1, RIT1, WIPF3, SLC9C2, C4A, PLEKHG5, GRM7, ASXL1, SPHK2, INAVA, CPQ, PEAK1, SQOR, RASIP1, PRPF8, SUPT3H, POU5F1, SLC22A5, CDSN, WDR81, SLC7A6, TSPAN9, CYP26C1, DDAH2, GPN1, IKBIP, AGBL5, TMEM9, ARL15, CDK10, HLA-DQA2, FAM227B, VAMP5, MTSS1, KCNK5, HS6ST1, KRTCAP3, MTFP1, P4HA2, COXFA4L3, ZDHHC13, BAHCC1, FOXP1, THSD7A, PPP2R5C, SPATA33, GNPDA2, TBC1D10A, WHR1, SLC50A1, GGCX, ADARB2, DUOX2, HTT, CARF, GLYCTK, PLA2G4B, CAMKMT, ADO, NT5DC2

Column: supplementary_tables_s1-s10_ioad016.xlsx-Table_S7-Unnamed_2
Caption: and the NHGRI-EBI GWAS Catalogue (https://www.ebi.ac.uk/gwas/; downloaded March 2021; specific SNP sources found in **Supplementary Table S1**)  Click here for additional data file
Genes (127): PRKCA, PIK3R1, TSPAN14, LACTB, PIK3CB, PLAUR, POLR2L, CCNT2, PPP3CA, ELL, NFATC3, PPP2R5E, CRK, IBA57, SNCA, PSMD3, HSCB, CREB1, DVL2, PRKACB, ORAI1, ANO6, PTK2B, VAMP2, INTS2, TBC1D7, FRS2, ITPR2, DOK6, PLCE1, PTPRJ, NCAM1, ADAM10, GRB10, INTS8, LRP6, STBD1, PTK2, PSMD6, WNT3, PPP2R1B, TRPM7, CDK6, ALDH18A1, RAP1A, GNB4, GLYCTK, PRKCB, NFU1, BCAR1, SMAD3, FGF5, ACOT12, FTO, GAB1, COMT, PSMB11, FBXW7, SCAMP1, TCF7L2, AKT2, POU2F1, POLR1A, CHL1, CALML6, CAV1, SEMA3A, SH2B1, HHEX, FGFR4, NRP1, TP63, LRP5, TAF1C, INTS9, CALML4, ATP8B4, CSNK1A1, RAB14, GNPDA2, GDNF, PPP2R5C, VAMP8, PSME4, WNT3A, GNGT2, GFRA1, PLCD3, AKR1B1, TAF6, OBSCN, MAPT, PSMC3, CTNNB1, GATM, PRKAR2B, PSMD9, GAB2, PIK3R3, MAP1B, GNAO1, PRKACG, INTS4, PRKCG, DISC1, PPP3R1, MAP3K7, COPB1, IRS1, RHOT2, ACSS2, SLC44A2, SRRT, MTCH2, PSMB7, CTNNA1, IGF1, NFS1, ALDH2, GSK3B, CNTF, RPS6KB1, PSMD5, ALKBH5, ITGAV, SLC2A3, CCND1

Column: supplementary_tables_s1-s10_ioad016.xlsx-Table_S8-Supplementary_Table_8_Summary_of_eQTL_targeted_genes_shared_by_PE_and_HTN
Caption: and the NHGRI-EBI GWAS Catalogue (https://www.ebi.ac.uk/gwas/; downloaded March 2021; specific SNP sources found in **Supplementary Table S1**)  Click here for additional data file
Genes (6): ALDH2, SLC2A3, FTO, OBSCN, IBA57, FGF5
